Paper: PMC7759152
Source: Rummagene, which extracts columns of genes from supplementary tables. Genes are given as human symbols even where the study used another organism, and not in the table's order.

Column: table2.xlsx-工作表1-influenza_related-gene
Caption: Click here for additional data file
Genes (124): TYK2, IRF3, SCO2, TREX1, STAT1, CCL8, STING1, JAK1, PTPN1, IFNB1, OAS1, PTPN2, SOCS3, GBP1, ISG20, IFNG, CXCL10, JAK3, IRF9, IFNAR1, IFITM3, MX2, IFIT2, BST2, IFIH1, OASL, IFIT3, IFI16, SOCS2, UBE2L6, TLR7, PLSCR1, IFIT5, IFI27, MYD88, STAT5A, UBB, TRIM22, IKBKG, TANK, IFNLR1, TDRD7, IL10RA, IFNAR2, STAT2, PTPN6, IFI44L, PTPN11, EP300, SIGLEC1, JAK2, NLRC5, IFIT1, IRF7, TICAM1, CCL2, CREBBP, STAT4, IFI6, EPO, MX1, SOCS1, CTSA, TRAF3, IRS1, USP18, GHR, HERC6, TNFSF10, EPOR, TRAF6, LAMP3, STAT5B, IRAK1, HERC5, RIGI, JUN, UBA7, IFITM1, SAMD9, RSAD2, STAT3, TLR3, GRB2, RNF135, TNFAIP6, IL6, LEP, MPL, OAS3, IFI44, STAT6, PARP12, SERPING1, PIAS1, UBC, DDX60, ATF3, EIF2AK2, SLC22A8, NEU1, OAS2, TRAF2, XAF1, LEPR, RTP4, EGFR, LY6E, IFNGR1, SOCS5, NLRX1, IFI35, TOR1B, TBK1, TRIM25, MAVS, SEC14L1, TLR4, UBE2N, ISG15, ZCCHC2, IRS2, APOL6, IKBKE

Column: fphar-11-607027.nxml--Gene_name
Caption: on the potential protein targets and active compounds in GHKGD obtained are presented in **Tables 1**  Information on 17 potential target gene-associated compoundsEGFRJAK3PTPN1JAK2ISG20PTPN2STAT3PTPN11STAT1JAK1TYK2EIF2AK2CTSAMPLIKBKEJUNPTPN6
Genes (17): CTSA, PTPN2, MPL, IKBKE, JUN, PTPN11, EIF2AK2, STAT3, JAK3, PTPN6, JAK1, EGFR, JAK2, ISG20, TYK2, STAT1, PTPN1

Column: table3.xlsx-工作表1-active_ingredients_related-gene
Caption: Click here for additional data file
Genes (668): ABCB1, CTSG, HTR2A, TGM2, AHCY, CCNE2, GPR119, CFTR, CYP17A1, CSK, ADORA2B, HIF1A, RET, RAF1, ALK, CHRM4, GABRB1, CCND2, GRIK1, PLA2G7, GAP43, BMP4, SCN4A, MERTK, CDK5, MC4R, ADAM17, FGFR1, G6PD, NQO2, GRIA2, CA12, GALR3, CYBB, CTSK, RXRB, SLC22A6, METAP2, APLP2, KIT, GABRA1, CXCR5, AKT2, DNMT1, LCK, PLAUR, CSNK2A1, ALOX15, NGFR, PDK2, ACHE, PTK2B, PECAM1, CA13, PTGDR, JAK2, IRAK4, IMPA1, CPB2, CASP7, NOS1, MAPK10, BCHE, TNNC1, FLT1, LIPE, PIK3C2B, SELE, HRH4, RXRA, PDE3B, IDE, FCAR, F10, CCR8, TDP2, EPHX2, ICAM1, PTPN6, PDPK1, TNK2, CDK4, PDK3, EGLN1, SLC6A3, RTN4R, PLA2G1B, GPBAR1, AKR1C3, RAB5A, CTSS, EPHA4, NR1H4, HCK, PIN1, MAP3K3, VCAM1, CREB3L1, PIM1, FLT3, PREP, MAP2K2, MTNR1B, LPL, CA5A, ICAM2, CD38, ADORA1, ALOXE3, SLC9A1, PTPRS, ADRA2B, ABCC1, DPP4, MAPK9, NPR1, EBP, DRD2, F7, PTGES, MET, CYP51A1, ERBB2, LCN2, CDK5R1, DPYD, PNP, CAMK2B, GSK3B, AKR1B15, CDK2, CCNE1, ERBB4, ESRRG, STS, GRIN2B, DMPK, PLK1, PRKAB1, TACR2, EPHA3, DCK, HCRTR1, TUBB1, MAPK14, AADAT, MPO, FBP1, CDK6, DDR2, CHUK, F2, MAOB, CA1, LPAR1, OPRM1, INSR, PLK2, TXNRD3, ESR1, ELAVL1, JAK1, RARA, RPS6KB1, HSD11B1L, CTSV, CTRB1, PTPN2, AR, CDK9, PIMREG, ROCK1, ITK, CA3, NOX1, IGF1R, FASN, CA6, ERBB3, SERPINA1, HPGDS, CASP8, ACE, CHRM3, TERT, NPR3, MMP13, PPARD, MYLK, FABP6, NPY5R, APOA2, CA7, STAT3, HSD11B1, GRM4, PLAT, WAS, ENPEP, DAO, FYN, SCN2A, CA9, EGFR, HDAC6, CYP2D6, CHRNA2, OPRD1, BMPR1A, CDK8, GSK3A, CAMK2G, CASP6, AOX1, SCN5A, SLC6A4, CTSB, CHEK2, AURKB, PAK6, MCHR1, TYMS, MAP3K8, DRD3, HTR2B, CHRNA5, TRPM8, CLK1, MPL, CA2, FGFR4, MCL1, HDAC2, CDK7, ALPI, PRKCH, FABP1, IL6, MMP12, HTR1E, GRK2, MGLL, GPR35, POLB, PRKCE, EIF2AK2, COMT, FGFR3, NQO1, S1PR5, ASIC3, SRD5A2, GALK1, TDP1, KLKB1, PRKACA, MMP20, PRKAA1, TOP2A, NR1I3, FAAH, VLDLR, AURKA, GLO1, BTK, HTR2C, ADH5, CEL, NTRK3, MDM2, MIF, FGFR2, CLPP, LTA4H, ALOX5, HSD17B1, DRD1, SYK, CES1, CMA1, ALPG, PTPN13, ADRA2C, AKT1, MAP3K2, PRKD1, KIF11, NISCH, NGF, NR1H2, LSS, ALOX12, ANXA5, CALM1, CETP, SORD, ALPL, HTR3A, YES1, ADK, SNCA, PTGS1, PRSS1, MTNR1A, ROS1, PDE5A, SRD5A1, MTOR, PTGDR2, MGMT, TLR9, GSTP1, TYK2, SPHK2, TTR, ISG20, PDE2A, MAPK8IP2, MAPK12, BST1, DPEP1, CASP9, DBH, LYN, MAP2K5, STAT1, ADH1B, TYMP, CASP1, NR1H3, PRKCD, THRB, RARB, OPRK1, ABCD2, CA14, PIM2, ACVR2B, ACVR2A, FABP7, GABRB3, SULT1E1, LATS2, PDE7A, PTGS2, FLT4, CAMK2D, NOD2, MMP1, SLC16A3, PTGER3, FABP5, ALOX15B, NTSR1, ST14, CYP3A4, NCOA3, EPHB2, MMP3, BCL2, CA5B, BMPR2, AKR1B10, HRH1, MAP4K1, JUN, GCGR, AGTR1, BCL2L1, ALB, CDC25B, P2RY12, MAPK8, PLAU, PDE3A, FFAR1, BRAF, CCNB1, HK1, IL2, ATF2, BACE1, BAX, ALDH2, PARP1, ROCK2, NTRK1, ACVRL1, KDR, STK4, XDH, CHEK1, CD1A, CHRNE, PTN, F9, TLR2, FGF1, EPHA2, NAMPT, S100B, NTRK2, VCP, CDC7, TNF, GRM1, BMPR1B, IDO1, CYP11B1, ACP1, MAPT, CHRM5, HPRT1, AMY2A, C1S, PTP4A3, RARG, PNMT, PDE4D, NFKB1, CCL5, MMP27, CA4, MAP4K4, TOP2B, TRPV1, MAP2K1, FOS, MAP3K9, AOC3, HDAC4, STK33, AKR1E2, CYP2A6, TNFRSF1A, PGR, ALOX12B, ZAP70, HTR1D, SLC6A2, CASP3, HTR7, DHODH, HNF4A, HSP90AA1, S1PR3, ADRB3, DAPK1, CCNA2, PIM3, BMP7, CAMK2A, PGF, TGM3, PTPN11, HDAC3, TYR, PTK2, PRKCZ, CCNT1, TUBA1C, SETD7, TYRP1, ADRA1A, PRKCI, VEGFA, GAPDH, MGAM, ADRB2, NOX4, BMP2, PIK3CA, HRH3, CCR5, S1PR2, FNTA, HTR1B, FABP4, PRDX5, GRM2, HTR5A, TGFBR2, LITAF, CTSA, GRIA4, MELK, PRG4, PTPRF, CHRNA1, GRM5, ADAMTS5, PFKFB3, GPR55, NR4A1, NAAA, AKR1B1, CDK1, AHR, DRD4, MAOA, PLG, SPHK1, PPARA, CDC25A, CHRNA3, ECE1, MAPKAPK2, PTK6, MMP8, STK17A, DDX6, AZGP1, IKBKB, CTSL, TAAR1, AKT3, ODC1, TBXAS1, PIK3CB, PDE4A, CCR3, CHRM1, TRPA1, PDE4B, PDE7B, JAK3, CYP19A1, TGFBR1, TNNI3, CFB, ADRA2A, PIK3CG, NPY2R, FASLG, F3, PRKCG, TXN, KLK1, EPHB4, MST1R, ESR2, HDAC1, TKT, CNR2, MMP9, AURKC, HTR1A, MAP3K1, DUOX2, PTAFR, PTGER2, GSR, ESRRA, IMPDH2, MARK3, PTGER1, PTPRD, PRKCQ, INPPL1, ALDOA, CYP21A2, IL1B, SHBG, GATM, PTPRC, NR3C2, PTPN1, LPA, NOS2, DRD5, SRC, NR1I2, CYP11B2, TOP1, CYP1B1, MAP3K5, SCNN1A, TEK, PIK3CD, CHRNA4, CHRNB4, CNR1, GLP1R, PRKCB, TTK, ATP4A, ADRA1B, MMP14, GRIN1, SLC2A1, CDC25C, PAK4, CCR1, APP, CCR6, AXL, QPCT, CBR1, ENPP7, PADI4, MAP3K10, P2RY1, AKR1A1, CTNNB1, RORA, MAP3K7, GRIA1, MMP2, WEE1, USP7, PRKDC, KCNH2, LDLR, PPARG, S1PR1, NPY1R, PLA2G2A, VDR, IKBKE, MC5R, PDGFRB, KCNMA1, CYP2B6, LRP8, CSF1R, PDGFRA, SP1, GABRA5, APEX1, RELA, MMP10, SIGMAR1, PRSS3, SGK1, NR3C1, CHRNA6, PRKCA, KDM1A, BIRC5, PTPRB, FDPS, PAK5, RIPK2, GAA, HCAR2, FFAR4, BAG1, CHRM2, SPAG1, SIRT1, HDAC8, ELANE, MAPKAPK5, ADORA2A, KAT2B, HMGCR, PDE10A, NOS3, ABL1, ANPEP, CHRNA7, CAMKK2, NCS1, LPAR3, DHFR, ADRA1D, ACADM, HTR6
